Paper: PMC6326331 (part 2 of 2)
Source: Rummagene, which extracts columns of genes from supplementary tables. Genes are given as human symbols even where the study used another organism, and not in the table's order.

Column: NIHMS81039-supplement-Table_S1.xlsx-MM-BN-HGNC_symbol
Caption: analysis between subsequent stages and between the initial and the final stage (Figure 1B; **Table S1**)
Genes (488): IFNGR1 SPC24 DYNLT3 OTUD3 TANC2 TIMELESS SLC24A3 RECQL4 EPHB4 PLD6 GAB2 H3C7 NUSAP1 MARCHF8 CYRIA ARHGEF11 QSER1 MPEG1 PRR7 EZH2 C21orf58 STIL EXO1 RBP7 XKR8 GPRASP3 PRNP SLC37A3 CDC25C FCGR3B MS4A3 CD14 NSD2 ETS2 RAD54B BBC3 SKA1 SLC15A3 CLEC4E STPG1 RUSC1 TMX4 KIF1C DDIT4 FPR1 PTGS2 RETN ACSL4 CENPM CHST2 HK2 LTB ESCO2 CDCA4 CTAGE4 BCL2A1 PILRA GIMAP8 GABARAPL1 EXT1 RESF1 MND1 AURKB TNFSF10 ANKRD55 ECHDC2 LILRB3 E2F8 FOXM1 GLUL H2AC17 CHEK2 PCLAF INKA2 MAD2L1 ST14 MANSC1 KIF22 EPOR CD44 ORC1 BRIP1 HROB KCNK5 TCF19 RPGRIP1 CRISPLD2 PREX1 DUSP1 ARHGAP26 CACUL1 PRADC1 SYTL3 RHOQ CDC25A BCL3 SLC43A2 E2F7 SLFN13 FUT7 RBL1 MXD1 PKMYT1 ABCC5 BMX CEMIP2 MSRB3 H4C3 TCEAL3 CCNJL CENPU MT1F MS4A6A SRPK2 ITGAX EPB41L5 NEIL1 KIFC1 ATAD5 TROAP LIMA1 KIF24 CDC42EP2 KIF15 TNFRSF8 ACOXL CX3CR1 BTNL8 ARHGAP5 TRIP13 SULT1B1 PTGDR RASSF3 STEAP3 ZGRF1 SLC7A7 SCD TLR6 DGCR8 KNTC1 H4C2 KLF6 FANCG ERI2 CENPI CEP290 ERCC6L PTGR1 PITPNC1 HASPIN FBXO43 SDCBP ARHGAP29 CRTC3 NUP58 SELL OR6N2 KIF2C ASF1B FGL2 CENPP SPATA2L DGAT2 TGFA CAMP LRIG1 SUV39H1 TREM1 SPN RBM47 MPHOSPH9 SAT1 HPD OXCT1 UAP1 GPR65 RAD54L FKBP5 TSEN34 XRCC2 CEP19 HMGN2 TSHZ3 B3GLCT SV2A KAZN PLAUR LILRA6 CLSPN PRKACA ZDHHC18 SLC2A3 RACGAP1 ZNF367 FANCI EXTL3 CPD NRM STEAP4 H3C3 LRRK2 G0S2 GALNT12 NOTCH1 TIPIN NUP188 IFRD1 LRRC75A SH3RF3 TOP2A TBL1X WDR62 SHB NABP1 NLRP1 H2AC11 H1-3 RIPOR2 CD300A LGALS1 ATM DDIT4L CHST11 VNN2 ANKS6 HAUS5 ROPN1L CERS4 UBE2T SMC2 CENPL PDE3B MTMR6 YPEL3 SLC35B2 ZC3H12C DMC1 ARAP2 MGLL STK17B GRK5 GTSE1 IGSF6 TNFRSF1B DNMT1 H2BC11 RGS2 PDE4B HOMER3 AUNIP SKA2 CCDC112 FBXO5 CTDSPL ADGRE3 TRAIP BEST1 ADAM19 CENPN DDAH2 H4C11 CYTH3 WDR76 IQSEC1 IMMP1L GINS1 CEP78 MAP4K4 CERS6 CKLF SHCBP1 RAD51AP1 PTTG1 PLXDC2 RAB4A CAMK1D MARCKSL1 IDS H2BC9 LRRC45 CTPS2 GJB6 STMN1 FFAR2 PDLIM7 MAPK13 AHCTF1 GAPT TRANK1 RBBP7 ZNF629 MTBP POP5 YEATS4 PROK2 HJURP XRCC3 HECW2 CDK2 FKBP8 CDKN2C UPP1 CDCA5 EIF2D ATAD2 ID3 SEMA4D USP31 TNFSF8 RNF222 DYNC2I2 CKAP4 IL1R2 RIPK4 BRCA2 LRFN1 C5AR1 TK1 STARD10 NINJ1 MOB3A ARHGAP45 BIK H4C8 C9orf72 SNN NCAPG2 CDC45 HYI TMEM45B SLC11A1 DNAJC9 FTH1 CCNF CHST15 GINS3 OXER1 MAP2K6 WDHD1 PAQR8 CD55 GOT1 CTSS GIMAP4 RBM19 ZWINT OPLAH TFEC DTX4 MMP9 LAMB3 H1-5 TOB1 DNA2 H4C9 R3HDM4 FRMD3 BATF3 H4C14 NPL HMGB3 CDK1 CDC7 PIM2 THUMPD2 FIGNL1 TACSTD2 TRAF5 GMNN CD59 PFKFB2 GGH TYMS GLIPR1 TMCC3 EXOG TIGAR FKBP14 DLGAP2 C17orf107 S100A4 SCML4 CENPK TAF9B F5 MYBL2 LIG1 DTL ALMS1 LIMD2 SIPA1L2 SBF2 PHOSPHO1 H2BC17 RASGEF1A CDCA3 CASS4 RAD51 MMP25 CMTM3 CPAP TLR2 FOSL2 TMEM169 TNFRSF10C FCGR2A CR1 ZBP1 SLPI IQGAP3 CENPW PRC1 H2BC12L IFITM10 LSM5 CYTIP DTYMK CEACAM6 RNF149 IRF1 TENM1 SLC43A3 CASK CBX5 GORAB OSM CCNE2 MELK H2AC13 PDLIM2 RRM2 GNG2 NET1 BDH1 PRRT4 C2CD4B HIRIP3 PCNA S100A12 EFHC1 H2AC15 ST6GALNAC2 H2AC8 RAB13 H1-2 PIMREG NEMP1 SLC34A1 GALNT14 OSBPL11 TLR8 ADAP1 PARP2 CKS1B PLK4 ATP9A CDC14B ACSL1 CLEC4A RRM1 LMTK1 CCDC69 ABCA13 C5orf34 CDK5R1 CMTM1 DPY19L4 KIF11 CAMKK1 JAML TTC39C ACTL6A PCOLCE2 FZD6 FCGR3A RARA SOD2 TUBA1A BBLN SLC6A6 ADISSP RAPGEF3 KIF4A TMEM106C DIAPH3 BIRC5 OIP5 ZNF467

Column: NIHMS81039-supplement-Table_S1.xlsx-BN-SN-Ensembl_gene_id
Caption: analysis between subsequent stages and between the initial and the final stage (Figure 1B; **Table S1**)
Genes (557): PGLYRP1 CS TCTN1 ACER3 PIM3 PLD1 VNN2 RSPH14 SLC12A4 IL12RB1 CPNE3 OR6N1 FAR2 SMCHD1 DNMBP ETV7 UBE3C SLC16A14 MBOAT7 NOS1AP SSH2 DIP2A FSTL3 CCNA1 BAIAP3 ATP2B1 SETBP1 ERG ABHD3 ITM2B NMRAL1 MMP8 ZNF280D CHST15 TNFAIP2 ST6GALNAC2 C10orf105 MMP27 LGALS12 ARFIP1 CYREN C3AR1 THYN1 RAB33A ZNF282 UGP2 LOXL3 IL13RA1 CST7 PAQR8 GADD45G GGTA1 TEX2 ZNF185 PBDC1 IRAK2 PRRG4 ISL2 REM2 RAB20 TLCD3A CCDC85B ITGA5 CLEC7A SMARCD3 LGALS3 MAML2 CSF3R ABTB3 KCNJ15 PER1 AVIL RESF1 HMOX1 BCL2L13 DPEP2 HIVEP2 AIM2 CDR2 RIPOR2 ZNF775 ICAM1 EPHB6 RBX1 DUSP3 OTULINL BTBD3 QTGAL FCGR2B ADSS2 KREMEN1 ASPRV1 FBXL13 TTLL4 CERS4 DDX60L WRAP73 CD274 SULF2 DOK4 SMAP2 TNFAIP8 PLEKHO1 GCSAM SCARF1 PDE4D ACAD11 ADGRE3 HSD17B7 PAPSS2 SRPK2 UBE2E3 RILP NLRC4 OLFM4 PPEF1 CYYR1 ARFGEF1 IL1RAP PRMT9 TRMT6 ANO10 VWA7 RUBCNL SLC25A37 CFAP45 DGLUCY BCL2L15 KLHL5 GALK1 LOC102724428 DISC1 CREB5 SH2B2 NLRP6 CHAC2 PANX2 METTL21A EIF4EBP3 CLEC1A CSF1R SKI CLINT1 GRAMD1C CR1 MGAT5 ISYNA1 PDIK1L BEST1 RETN ANXA4 PLXDC2 CAMKMT DNAH10 LOC400499 PAG1 HIP1R SDHAF4 GAS7 ABCD3 MISP3 AGL SAMD1 LIG3 CCN3 SMIM10L2A GPR155 NSMAF ACSL4 SDC2 MICAL2 SIK1 NAMPT ANXA1 CYTIP AMPD3 ASF1B PAQR5 HS3ST5 SEC63 ALDOC TRANK1 COL17A1 CACNA1E ZNF746 AQP9 NUDT19 SRGN PMAIP1 EEIG2 PRPSAP1 LCN2 NINJ1 STAB2 ZNF75D YWHAH SGMS2 CD82 ADM TSPAN2 TLR6 LSMEM1 ANXA8L1 OLAH CEBPE ANKS6 APOBEC3H CD24 SH2D3C CNNM2 AHCYL2 TCN1 TMEM140 SLC35D2 NDUFA9 H4C15 SPATA6 EXTL3 FCGR2A FADS3 HEY1 PLA2G4A PGGHG RHOH SLC43A2 MAN1A1 PRKDC ZGLP1 SLC46A3 ZFP36L1 CAMP PTX3 TLR10 EPHB1 PTGER2 IFIT2 CMTM2 CDH23 CD164 KCTD9 ST3GAL4 KCNH3 MNX1 ICA1 TSPAN13 GBP2 GBP4 TARM1 ERF NAV2 NIBAN1 PPIF KIAA0319 FBXO45 PROC GARRE1 LTBR CRISP2 CYBB RCHY1 ABCG1 ITGA9 PLSCR1 CDC14B PDHA1 SLC31A1 MAP3K14 DOCK4 SLC26A6 RPS6KA2 VEPH1 CCDC88C TNFRSF10D ACSL1 ANXA3 NANS FAM47E-STBD1 DCTN5 INHBA CLN6 ZNF608 LTBP2 GLUL PDXDC1 BTN2A2 MCOLN1 SFN LY96 CFAP119 ISOC1 ELAPOR1 SETD7 PCNX1 ODF2L DGAT2 PDE3B LTA4H DPEP3 HAUS4 CAPN3 RBBP9 UGCG GPI DHRS13 TSPYL2 ERN1 GSAP SVIP NLRP1 KAT2A CHST7 ITPR1 TLR2 GPR84 KIF27 ETHE1 FBXW5 RAB39B PREPL TMEM52B TREX1 RPGRIP1 PCSK9 PPM1F ARHGEF40 TMEM35B TNIK AKT1 TPM1 PXDC1 CXCL16 RANGRF SPINT1 RGS2 THBD RAPGEFL1 C17orf107 CXCR2 TIGD3 NGRN ROGDI ZNF449 HS2ST1 SRXN1 CYRIA CHIT1 PPCDC FZD9 UQCRC1 CREBL2 DNAAF4 HPSE EPHX1 IFIT3 APOL1 LRRK2 CHRNE GSN ITGAX RTN1 CEACAM8 SSBP3 PLXNA2 NUAK2 OASL ZMYND15 TGIF2 SMCO4 CCDC71L ZNG1F SBF2 ADAMTSL4 SERPINB10 CASP10 GYS1 SECTM1 ANXA8 ADAM15 LDHA M1AP CATSPERE F2RL1 ARL6 POGK FLT1 ABCA13 CYP27A1 CBFA2T3 CASS4 TRIM35 TBC1D30 NPL MPZL1 CD200R1 ENPP4 TMEM38A HP NDUFAF6 PTTG2 SLC8A1 CRISP3 VSTM1 TMEM92 CPQ CX3CR1 SUSD3 TTC7B ERO1B S100Z CCNJL ABCA1 WNT5B DDIT4L ITGB4 KIF5C ZNF66 POLR2K DNAJC13 CFAP92 CCSER1 KMT5C DACH1 NDRG1 SPP1 CEACAM1 CORO1B MTDH FSCN1 NT5DC4 SHLD1 ANGPT1 HSH2D TMEM119 ERMN SERF1B PI4K2A PDE4B FGL2 PIP5K1B TFF3 STBD1 STOM TREM1 SPINT2 ATP7B RARA CRIP3 RBM38 NAB2 EIF4ENIF1 DNASE2 RCBTB2 MVK LGALSL PDE6H PLBD1 ZNF25 SHB NKG7 GLDN RAB37 SH3RF1 FAM151B LIMS1 SMIM8 AGPS XPO6 CLCN4 CAMK1D TBC1D14 PLGLB2 MAPK13 SYNJ2 CCDC22 PEX11B TBL1X OLR1 SLC25A30 ACP6 DSC2 CYTH4 TSHZ3 TLN2 SLC6A12 SORT1 JAML PHOSPHO1 ERGIC1 RNF122 APBB3 EGLN1 SEC24D TMEM102 STS TLR9 ARSG ATP2C2 TNFRSF10A UBA5 PILRA FCGR3B TLR5 ANKRD36B IRF2BPL RBM47 SERPING1 DZIP1L ATP8B4 PLAAT4 CDH2 LTF HTRA3 NECAB2 TPM4 TMEM87B GBP5 CHST11 HAL PLCH1 MPEG1 MAST2 RPIA ARHGEF5 LYZ BCL3 TLR4 KHDRBS3 ACAD8 CCDC69 PRKAG2 CCDC125 MAK GFI1 SLC11A1 RNASE6 SEMA6A NRIP1 TBC1D8 LOC124904411 SOCS3 FTH1 GK IFRD1 OSGIN1 ANTXRL SFXN1 MME ZNRF1 VMP1 STEAP4 SEC14L1 TMEM121B HCFC2 C9orf72 NFU1 NSUN5 IL1R2

Column: NIHMS81039-supplement-Table_S1.xlsx-BN-SN-HGNC_symbol
Caption: analysis between subsequent stages and between the initial and the final stage (Figure 1B; **Table S1**)
Genes (552): DNAAF4 COL17A1 SMCHD1 LGALS12 SERPINB10 TREX1 DNAH10 GK ANTXRL RPGRIP1 PMAIP1 NKG7 IFIT2 CHST11 CS ZNF608 ADAM15 ZNF449 DPEP3 CXCL16 UGP2 LOXL3 AHCYL2 AIM2 ZFP36L1 CERS4 KCNH3 DHRS13 CD82 CLEC1A ADM APOBEC3H PLEKHO1 SERF1B STOM DOCK4 ITGB4 TPM1 PREPL C9orf72 NGRN SGMS2 CAPN3 GARRE1 NDUFA9 GADD45G SHB HMOX1 CEACAM8 SRPK2 PGLYRP1 CX3CR1 KMT5C CYP27A1 RGS2 CLCN4 ITPR1 GRAMD1C DACH1 CFAP45 EIF4EBP3 ACAD11 PI4K2A TMEM140 PRKDC ERMN SLC31A1 RAB33A ITGA5 SETBP1 ZNF25 CEACAM1 CCNJL PLBD1 TRIM35 TRMT6 EIF4ENIF1 TMEM38A HSD17B7 ADSS2 SDHAF4 CYREN LY96 SLC16A14 RHOH IRAK2 CPQ TSHZ3 KLHL5 PAG1 ITGA9 ABTB3 ARSG CHAC2 SIK1 DGLUCY SOCS3 RUBCNL PGGHG DIP2A NDUFAF6 PLXDC2 CSF3R PPEF1 BAIAP3 TNFAIP8 BTBD3 SFXN1 MTDH MME MNX1 SULF2 SEC63 ACER3 NT5DC4 BCL2L15 SFN DUSP3 AGPS TREM1 NLRP1 DPEP2 S100Z NINJ1 TBC1D8 DISC1 FCGR3B ABCA13 PROC VWA7 PER1 ENPP4 ACP6 PRKAG2 TCTN1 CFAP92 ZNF75D WNT5B CLN6 CDR2 ZNF66 HEY1 ACSL4 ZNF282 CBFA2T3 AKT1 KIAA0319 TNFRSF10D SMCO4 PDE6H CFAP119 CD24 DDIT4L LRRK2 DZIP1L NAB2 RCBTB2 ZNF775 GBP2 ZNF746 ZMYND15 RCHY1 DOK4 CREB5 PPM1F TBL1X SKI GYS1 ZNF185 SH3RF1 PRMT9 ISL2 LIG3 CAMK1D SBF2 BCL2L13 TLR6 FSCN1 THBD MMP8 TGIF2 TLR2 MAP3K14 SERPING1 TRANK1 C3AR1 ERN1 RAB39B ARL6 SLC12A4 CDH23 ABHD3 CD164 SRGN KCNJ15 ZNF280D TLR10 CCDC125 HS2ST1 CNNM2 SMIM8 SSBP3 CR1 CLEC7A CD200R1 HTRA3 FSTL3 BEST1 SLC26A6 SH2B2 XPO6 GLDN OLFM4 LGALS3 AMPD3 LDHA HCFC2 LIMS1 ATP2C2 ROGDI PCSK9 TMEM121B PDE3B PLSCR1 MAN1A1 CST7 F2RL1 NECAB2 WRAP73 LYZ DCTN5 DNMBP TSPAN2 ATP2B1 SMAP2 EPHB6 ST3GAL4 ADGRE3 RPS6KA2 PIP5K1B CACNA1E TLR5 ANKRD36B CYTIP ETV7 TLN2 NAV2 TBC1D14 ODF2L ERO1B GFI1 DNAJC13 CRISP3 GCSAM EPHB1 ARFGEF1 RARA METTL21A SRXN1 SETD7 MBOAT7 TMEM52B PIM3 CRIP3 CCDC22 PPIF STEAP4 CPNE3 MPZL1 ICAM1 RNF122 ANXA8L1 NLRC4 FAM47E-STBD1 KREMEN1 RAPGEFL1 RBM38 NAMPT PDE4D PLCH1 JAML CATSPERE ISOC1 CHST7 ISYNA1 MVK ANXA3 RESF1 GSN NIBAN1 ATP7B KIF5C RIPOR2 CAMKMT EXTL3 TMEM119 HPSE CHRNE PPCDC ICA1 IFIT3 MAML2 DNASE2 UBE3C SAMD1 MMP27 OASL CYYR1 SYNJ2 STS ACSL1 GAS7 MICAL2 GSAP TARM1 ABCG1 TSPAN13 SLC25A37 CLINT1 C10orf105 ABCA1 ARFIP1 PTX3 ANO10 RANGRF CRISP2 RAB37 EPHX1 VSTM1 CCDC88C GLUL PLA2G4A PDE4B LTBR ZNF117 LCN2 YWHAH ASPRV1 MAPK13 NUDT19 MPEG1 LTA4H CHST15 OLR1 APBB3 CYRIA PDIK1L RNASE6 CCDC71L HS3ST5 IL1RAP SCARF1 ABCD3 TMEM35B SPINT1 TFF3 GBP4 LGALSL SHLD1 FAM151B CASS4 PHOSPHO1 TLR4 KAT2A RBX1 TPM4 UQCRC1 RTN1 PCNX1 ANGPT1 ACAD8 ZNG1F PTGER2 SLC6A12 SLC43A2 NDRG1 OTULINL REM2 RETN ERF FLT1 GGTA1 NSUN5 CCDC85B AQP9 NMRAL1 IL13RA1 HSH2D CHIT1 APOL1 ANXA4 ATP8B4 CD274 TEX2 CDC14B NPL EEIG2 FBXW5 C17orf107 ADAMTSL4 AVIL NOS1AP SMIM10L2A VNN2 SLC8A1 NFU1 CSF1R RBM47 ITGAX LSMEM1 CASP10 UBA5 PEX11B TBC1D30 EGLN1 SLC46A3 SEC14L1 MGAT5 PLAAT4 TNFAIP2 PDHA1 PLXNA2 SECTM1 ERG NUAK2 CREBL2 FADS3 IFRD1 DGAT2 IRF2BPL SEMA6A ETHE1 RAB20 FTH1 INHBA PAQR8 GBP5 NLRP6 TTLL4 BTN2A2 VEPH1 PBDC1 IL1R2 SPATA6 SPP1 MCOLN1 ANXA8 KIF27 NRIP1 CEBPE ALDOC CORO1B SSH2 CDH2 OLAH GPI SLC11A1 QTGAL PAPSS2 UBE2E3 SORT1 ELAPOR1 MAK RBBP9 OSGIN1 DDX60L PDXDC1 CMTM2 AGL UGCG FAR2 ASF1B ST6GALNAC2 TLR9 KHDRBS3 PRPSAP1 CYBB TLCD3A RPIA STAB2 SLC25A30 SLC35D2 SMARCD3 TMEM102 NSMAF CYTH4 CCNA1 HIP1R NANS FCGR2B TTC7B PRRG4 ZGLP1 RSPH14 GPR84 TSPYL2 GALK1 TCN1 KCTD9 OR6N1 SDC2 CCDC69 FZD9 M1AP CCSER1 SH2D3C CXCR2 POLR2K ZNRF1 RILP THYN1 SVIP FBXL13 H4C15 ARHGEF40 TMEM87B SUSD3 GPR155 PTTG2 FCGR2A ITM2B TIGD3 SPINT2 PILRA IL12RB1 HAL LTBP2 SEC24D ARHGEF5 MAST2 HAUS4 TNFRSF10A POGK PLGLB2 HIVEP2 HP BCL3 PXDC1 DSC2 CAMP TMEM92 ERGIC1 PLD1 VMP1 LTF PAQR5 ANXA1 TNIK ANKS6 FGL2 PANX2 FBXO45

Column: NIHMS81039-supplement-Table_S1.xlsx-SN-PMN-Ensembl_gene_id
Caption: analysis between subsequent stages and between the initial and the final stage (Figure 1B; **Table S1**)
Genes (746): MOCS3 SSRP1 AIMP1 HBA2 RPF2 KIF2C PES1 ACSM3 MAD2L1 SEM1 LAT SNRPD1 NDUFA8 DNAJC25 ANO6 PTX3 TK1 IER5L CEBPE KLF4 SGMS2 PLXNB2 ARHGAP18 RPL10A SERPINB10 CENPU TOMM40 TRMT6 ANKRD22 SLC22A16 HNMT SPNS3 TCF19 MRPL14 MYOF ORM1 WHRN LMAN1 PRF1 CDC20 ITGA2B UNG CD2 NDUFS4 CCDC167 RNF8 SH3RF3 H2AC14 DYNLT3 DHX57 UROS LRP1 CMAS TLE1 PDLIM1 S100A12 CLP1 GGA2 PAQR5 CES1 MMD CTSO ASB13 DEFA4 WDR76 SOD1 SKIC3 PRG3 MTSS1 METAP2 DYNC1I2 CCNA2 RHOH PIEZO1 DNAJA4 HMGB3 MZB1 NUDT19 VCAN MAGED1 ST14 CMTR2 HMGCS1 CIPC PCBD1 SRPRB EID3 CD81 ECHDC2 ARL4A MRPL35 MTO1 MRPL19 ACSF2 PRDX1 VARS2 SLC44A1 SNRPN ETS1 RGL4 SMPDL3A IKZF2 ORC1 MRPL37 CKAP2L FYN SOCS1 SUN1 H2BC9 NME1 BIK SLC17A9 CTSG TYMS VPS45 RPS23 B3GALNT1 UTY LANCL1 PRTN3 RANBP1 HBA1 LTF DYRK4 SYNGR1 NSMCE4A SLC29A1 TROAP ITK CYBB RAB34 CSRP1 ANXA2 OLFM4 MARCHF1 STX8 NT5DC3 INPP1 NAA30 CEP55 HYAL3 PPP1R3E KLRF1 CD96 SMIM24 CD151 OLR1 CLU NUCKS1 PLD6 H2AC11 SLC24A3 SLC16A7 ADA KIF20A PSMD14 MRPS27 TRPM2 LSS JSRP1 SELENOP S100A8 PRSS57 CCR2 IGFBP7 OPN3 BMI1 ALMS1 CLTCL1 H4C13 DCAF10 ST6GALNAC6 PNP ZNF22 CD36 FKBP9 CKAP4 TOP1MT GATA2 SEPTIN5 PRKACB MS4A4A PLEC APOE KIF11 MRPS18B MMP17 HBB CHST12 SELENOW CYB5A ERAL1 NREP CLEC11A ZMYND11 ZAP70 TIMM21 H2AC13 ITPA NAGPA OSTC KL VCAM1 AGK CD86 ALG3 TPK1 CETN3 ALDH1A1 H2BC6 RCL1 RASEF HSPH1 UHRF1 GPR183 ECI2 ANKRD55 RPL4 DTL ITGB7 ARL4C CEACAM6 CTSW MAP3K4 MRPL39 IL7R RPL22 BLM RTCB TMT1A CLEC12A H2AX SEPTIN1 NKG7 ACP6 KLRG1 ATIC PSTPIP2 GSS ABLIM1 C3AR1 H2BC14 KLRK1 FXYD5 BDH2 GNLY BEX3 PEA15 COMMD4 ENPP4 MIOS CD163 FARSB HPD ROGDI TUBB1 RAB44 MYDGF TTK PNPLA1 VAMP8 OCRL IVD ASCC3 CTSH ADISSP C1QA DCPS MCEMP1 HLA-DQA1 PDIK1L KCTD3 TGDS CD247 ITGA9 APEX1 FLNB GSTP1 RRM2 NSMCE3 SUGCT H3C12 RPS4X RASGEF1B CTTN BLOC1S3 SPTBN1 COG2 WNT5B WEE1 TRPV2 TRAPPC6A DDX3Y RPS8 ZDHHC4 MYBBP1A PEPD CAVIN2 EIF2B3 MOB1B PRKAR2B ERI3 GPX7 ITM2A GGTA1 PPM1L GPI AHNAK VAT1 ELANE PLAU EEF1E1 RETN MANEA SERPINF1 DNAH10 H2BC13 SPC24 DOCK10 CAPG RFLNB NCAPH FBXO5 NR4A1 RAD51 HLTF HDDC2 ZNF724 NKX3-1 TLE5 NAAA CLEC5A RRP1B METTL17 WDR36 ATP9A LRRN1 CEBPA CRY1 HTRA3 ADAMTSL4 MLC1 APP SPARC SUCNR1 DDX11 SYNE1 ATRN ASGR2 FAM3C KCTD11 SMPD3 BPNT1 SLFN12L GFI1 HNRNPA1 TC2N MYC CD226 AFG2A MRPS26 CACNB4 GZMB AARS2 PARP16 MGLL ASPM DAB2 CLEC12B COMT TYW3 CLC GASK1B C12orf75 MRPL11 FTO RCC1L ZWINT QRSL1 CD300E NFXL1 SLC37A3 GSTM2 HMGN3 G6PC3 PRDX2 RPS20 MKI67 GRAP2 TMEM106C NANS ESPL1 TMEM102 TP53I13 AZU1 RNASE3 PRDX4 CXCL12 EPX CLPB ABCE1 TIAM1 TADA1 LDHB SERPINB2 PECR NHP2 TMCO4 TMA16 RAB19 PPBP TFF3 ANXA6 DEFA3 FGFR1 LAGE3 RIOX2 C21orf58 RUFY3 SPN CLN6 FRMD4B HARBI1 DPH6 THBS1 RPL35 KCNN4 DEFA1 NME2 LCN2 PRG2 RETREG1 LCK LGALS1 ARHGAP11A PLXND1 MS4A3 GBA1 LRRC40 CPVL TRAF5 UCK2 FKBPL LSM5 TSR1 AGL ATP2C2 LMNA MRPL24 PTRHD1 RPS18 PHF10 IRF8 TFDP2 TCL1A EIF3E SCFD2 TMEM185B PEBP1 FH ERG TMPO PPP5C LIMD1 CRYBG2 HOPX CAPN3 DEPDC1B ABHD14B TBC1D3C APOBEC3C HK3 MVK NIBAN2 CAMP RPL18A TNFRSF10A FCRL1 C12orf57 H1-5 MYBL2 TCF12 STAB1 TARBP1 SFXN1 FSCN3 PSMG1 H4C9 RAP2A MZT2A FAABTP DPYSL2 NDUFS5 H3C10 FCER1A RACGAP1 HDHD2 SMARCAD1 PREP TRAF1 CD52 CDCA7 BCAS4 ARL2 H3C8 SMC2 HLA-DPA1 PTGER2 IGLL1 TBCD NUP210 DLAT RPL36A RBM4B CEACAM8 ZMYND19 LRP3 DPH5 PGLYRP1 TCN1 CD69 TOP2A CENPA APOC1 RPL13 DMAC1 TMEM38A FGD2 CDC25B IRF2BPL GIMAP7 PDIA5 RHOU CD244 PGAM5 CCDC32 ZC3H7B SCCPDH BMX CENPF ADGRE1 ZNF32 MS4A7 STMN1 CEP78 VSTM1 CDK1 MAFG PARD6B MRPS33 RASSF4 BAIAP3 CRISP3 STX2 SAMD3 CD24 NUF2 PARVB HSPB1 COX6C C1QBP ESD MMP9 COL17A1 BLMH PPA1 TNS3 GNA12 ACTG1 ITM2C PPAN SLC4A1 FHL1 CD7 LAIR1 ARL5A SLC35D1 PRNP KMO PPIL1 CD2AP MBNL3 CIT TSEN15 PATJ ANXA1 TMEM254 IGLL5 UQCC2 EPB41L3 RCC2 TGFBI FOXM1 SERPINB6 RBM38 RNASE2 CRISP2 ETHE1 LGALS12 TPX2 FBL TMED3 TRIM44 ANKRD36 RBBP6 ANKRD36B TRPS1 ACAA2 CEP85 DTYMK C1QB H2AC12 ZMYM3 CCNB1 AHR TCEAL8 MRPS9 ANKRD36C GOLGA8A GOT2 HSP90AB1 TSPAN33 ACCS PHACTR2 MPO MLH3 H3C11 MCM6 SACS TRAP1 N4BP2 CYFIP1 MMP8 NAALADL1 CENPE ZNF473 ITGA6 CORO2A TPCN1 H2BC3 CAPN2 GPD1L IL27RA CRLS1 MGST1 LRP2BP NOTCH4 HACD3 SLC25A40 GPD2 PKM ENTPD6 MRPS2 IARS1 SMYD2 EIF1AY MRPL48 ZNF121 KNSTRN ALOX15 EEF1G DCTD EXOSC5 MAP1LC3B2 COA4 TAL1 UMPS PFKP GZMA ACAD11 AKR1C3 CDT1 FASTKD2 CCNB2 TCERG1 HLA-DPB1 SHMT2 EREG LTV1 KBTBD6 PLD4 HP CCDC22 FAM110A PLAC8 RNASEH2A NIPAL1 HDC RPP30 MDFIC MTAP RPS12 ALDH18A1 HBEGF MFAP3L GPR84 FCAR SUSD3 IER3IP1 UBA5 MTMR11 CD200R1 HDAC8 ARMH1 SLC9A9 CD99 FBP1 MCM3 SLC35E3 MTR H4C4 HJURP NENF ADH5 H3C7 E2F2 SLC27A2 SCRN1 RASGRP1 RHEX HELLS LRPPRC ENOSF1 NAXE RPL5 RPLP0 MEST RP9 PHF14 CA1 LGALS3 TMEM245 GK5 TMEM256 MCUB CDC45 UBE2T ANKRD33B TIMELESS SNCA LDLRAP1 TMEM176B DMWD EEF2K FCN1 SMIM30

Column: NIHMS81039-supplement-Table_S1.xlsx-SN-PMN-HGNC_symbol
Caption: analysis between subsequent stages and between the initial and the final stage (Figure 1B; **Table S1**)
Genes (751): LRRC40 FAM3C CYFIP1 CD244 DDX11 ZNF121 PPIL1 CD200R1 FBXO5 SMARCAD1 COA4 TRAF5 TMEM106C COL17A1 CES1 PLXND1 PGLYRP1 RNF8 PNPLA1 WHRN SLC9A9 RTCB PSMD14 HTRA3 ARL4A LAIR1 LMAN1 CRISP3 RNASEH2A MRPL14 VCAN MTSS1 SMC2 PPBP EIF2B3 RBM4B HDC GGTA1 CXCL12 DNAJA4 LDHB ECI2 NUCKS1 BLMH TMEM185B COX6C ANKRD36 ZNF32 MARCHF1 NDUFA8 TIAM1 PEPD SCCPDH SLFN12L CIPC TARBP1 MMP17 EIF3E TYMS MRPL39 SOD1 MT-CO2 APOBEC3C MMP9 SFXN1 BEX3 H2AC19 SLC27A2 IGLL1 SGMS2 PARP16 SLC44A1 TMPO DPH5 MANEA MTR CKAP2L MPO ANKRD36C IL27RA CCDC22 SHMT2 TYW3 CD2AP CD81 EREG CA1 H4C4 MRPS18B AARS2 GPI TBCD PRNP CDCA7 CENPA CMTR2 CAPN2 DYNC1I2 MDFIC MEST RPS4X CEACAM6 C1QB DYNLT3 PSMG1 SLC17A9 DHX57 ST14 MRPL37 NCAPH PREP SUGCT NOTCH4 CD24 RASSF4 ETS1 RANBP1 CCDC167 CSRP1 TIMM21 HLA-DQA1 STMN1 CLTCL1 UNG SERPINF1 ORC1 TRAP1 MCM3 PPAN LRRN1 H2BC9 ESPL1 NREP CKAP4 RPS8 FASTKD2 CD163 SSRP1 H3C10 MRPS33 EEF2K AHNAK H2AX FARSB FBP1 RETREG1 RUFY3 AGK MZT2A CTSH MRPL24 CTSW ITGA9 TMCO4 LMNA RASGRP1 DEFA3 NDUFS4 CDC45 KBTBD6 DDX3Y PHF14 ESD RBBP6 CDC25B CLEC11A PRKAR2B PTX3 APOC1 CLPB UROS CCNB1 ASCC3 UTY PHACTR2 RCC2 SPC24 PRTN3 RPL36A TIMELESS PATJ SCFD2 HJURP CRYBG2 INPP1 PTRHD1 H2BC14 TTK CDT1 PLEC RASGEF1B TMEM102 S100A12 BPNT1 SPTBN1 SCRN1 GSS BDH2 ZMYND11 ETHE1 HDAC8 LGALS1 IGFBP7 MGST1 FLNB BAIAP3 FH TMEM38A SERPINB2 PDIK1L TMT1A MMD KNSTRN ALG3 BMI1 TMEM176B H4C13 MRPS9 TGDS TMEM254 OLR1 NME1-NME2 JSRP1 PARD6B UCK2 COG2 VARS2 CACNB4 RPL4 MYOF LCN2 ZMYM3 TFDP2 LGALS3 PFKP RHOH ALDH1A1 TSPAN33 CLP1 PCBD1 TROAP HNMT KCTD3 OLFM4 MRPS2 ORM1 COMT TK1 ASGR2 MCUB SLC22A16 MRPS27 RGL4 OCRL HDDC2 KCNN4 RAB34 TCF12 NSMCE3 HOPX CCNB2 MZB1 ANKRD55 CPVL PLAU PPP5C ANXA6 HK3 TMED3 CRY1 SMIM24 ZC3H7B NUF2 HMGCS1 SYNE1 TCERG1 NAGPA TADA1 RCL1 C1QA LSM5 FGD2 STX8 ARL2 EPB41L3 H2BC13 ASPM HP CEBPE B3GALNT1 MTMR11 ARL5A PSTPIP2 NAA30 CAVIN2 KLRF1 PAQR5 ACAA2 APEX1 CD86 H3C7 HACD3 DLAT GNA12 RPL13 PRDX1 TRMT6 NT5DC3 ADH5 EPX CORO2A DPYSL2 ATP9A SUN1 SH3RF3 ZAP70 GRAP2 HELLS IGLL5 CD247 PRG2 SRPRB H4C9 FYN CDC20 LAT LDLRAP1 PEA15 TMA16 IRF8 PES1 TPX2 PPP1R3E ACTG1 CD96 TOP2A ATIC DEFA4 AGL TCF19 H2AC12 ECHDC2 CD7 CD226 CLN6 FCAR CLEC12A MS4A4A NHP2 SKIC3 SLC35E3 MKI67 FHL1 RAB44 DTYMK NUDT19 C1QBP GBA1 TSR1 EEF1G SLC4A1 WDR76 CTSO HPD GSTM2 ATP2C2 MCM6 NAXE CCDC32 CENPF CEP78 OPN3 AHR PLXNB2 FKBP9 RPL5 LRP3 CLEC12B UBE2T C21orf58 LIMD1 PNP MLH3 RPF2 WEE1 RPLP0 SUSD3 ANXA1 TPK1 UBA5 RPS12 ACSM3 IER5L AFG2A IRF2BPL MYBL2 TOP1MT PDLIM1 UQCC2 EID3 UHRF1 CD36 C12orf75 HARBI1 VPS45 WNT5B MLC1 PPA1 RRM2 MAP3K4 CTTN ZNF22 TC2N RRP1B SLC16A7 VAMP8 ZDHHC4 HSPH1 MFAP3L CEP55 TMEM256 RHOU FBL ITPA BMX RP9 AIMP1 FAABTP SMPDL3A EEF1E1 NCOR2 NAAA ADAMTSL4 RPL22 MMP8 CCR2 ASB13 CD300E SEPTIN5 ERG SPNS3 KCTD11 LRP2BP GPD1L NME1 NENF HNRNPA1 PECR ATRN MRPL19 ENOSF1 DNAJC25 MRPL35 ERAL1 MAGED1 TMEM245 LRPPRC PIEZO1 ANKRD36B H2AC13 TCN1 RASEF TRAPPC6A NSMCE4A ANO6 RIOX2 RPL18A NR4A1 H3C12 RAD51 GNLY MRPL11 WDR36 LTV1 MYC H3C11 CD2 GPD2 ST6GALNAC6 MVK IKZF2 CYBB ACP6 GOT2 TUBB1 DEFA1 DOCK10 MBNL3 CD69 VCAM1 RAB19 LAGE3 IARS1 STX2 PRDX2 CRLS1 SNRPN NKG7 MRPL48 HSP90AB1 RFLNB GZMB OSTC APP ALMS1 CTSG RNASE3 TNS3 STAB1 TRPM2 PKM DPH6 ENTPD6 ELANE GATA2 H2BC3 SLC29A1 PHF10 ADGRE1 KIF2C IVD CLEC5A GOLGA8A CD151 SUCNR1 SAMD3 FCRL1 MYDGF TRPV2 CD99 SELENOW QRSL1 ANKRD33B HLTF ITGA2B RACGAP1 NIPAL1 MTAP ANXA2 ALOX15 NDUFS5 DCAF10 LSS RPS23 CEBPA ITGA6 PEBP1 GK5 EIF1AY RCC1L KIF20A HLA-DPA1 MYBBP1A H2AC11 TCEAL8 SEPTIN1 METAP2 GPX7 RPP30 C3AR1 LANCL1 GIMAP7 FRMD4B GGA2 ZNF724 LTF ABCE1 H2AC14 HMGN3 CDK1 PPM1L ERI3 SMYD2 SLC35D1 CMAS HYAL3 ITGB7 RNASE2 KLRG1 ARL4C TLE5 RHEX MS4A3 TSEN15 CENPU MOCS3 MAD2L1 H3C3 SNCA APOE COMMD4 THBS1 HDHD2 HBB IER3IP1 SPN S100A8 FTO GPR183 MS4A7 KIF11 NKX3-1 ALDH18A1 CD52 PRF1 SLC37A3 ARHGAP18 SERPINB10 VSTM1 SYNGR1 DNAH10 PLD6 ADA ITM2A FSCN3 PTGER2 SLC24A3 DAB2 TCL1A GFI1 HBEGF GSTP1 NFXL1 MIOS MTO1 HBA1 MOB1B TPCN1 CEACAM8 VAT1 DMWD PRSS57 PDIA5 PLAC8 DMAC1 DCTD DTL HSPB1 RPS20 CLC SNRPD1 SACS ITM2C KLRK1 CLU PALM2AKAP2 TOMM40 DCPS CAPG E2F2 CCNA2 SMPD3 CAPN3 RBM38 LRP1 LCK CYB5A MRPS26 CEP85 SOCS1 HBA2 ABLIM1 TRPS1 FCN1 N4BP2 ROGDI BLOC1S3 FXYD5 BLM CHST12 FGFR1 GZMA FOXM1 NIBAN2 MCEMP1 MAFG PGAM5 ITK BCAS4 MAP1LC3B2 TLE1 TRIM44 ACAD11 LGALS12 H3C8 ARHGAP11A IL7R CAMP EXOSC5 TRAF1 RPS18 SLC25A40 SELENOP RETN PARVB ARMH1 RPL35 CETN3 METTL17 RAP2A MT-ND3 HMGB3 ZNF473 NANS ZMYND19 TGFBI KMO H1-5 CIT TAL1 SERPINB6 TFF3 KLF4 MGLL DEPDC1B ENPP4 ZWINT ANKRD22 NUP210 ABHD14B SPARC ACSF2 AKR1C3 TBC1D3C H3C2 TNFRSF10A ADISSP RPL10A GPR84 PRG3 GASK1B TP53I13 SMIM30 HLA-DPB1 C12orf57 DYRK4 FAM110A PLD4 KL FCER1A AZU1 CENPE PRDX4 ACCS NAALADL1 BIK G6PC3 UMPS PRKACB FKBPL CRISP2

Column: NIHMS81039-supplement-Table_S1.xlsx-DE-txt_with_new_TSS-Ensembl_gene_id; NIHMS81039-supplement-Table_S1.xlsx-DE-txt_with_new_TSS-HGNC_symbol
Caption: analysis between subsequent stages and between the initial and the final stage (Figure 1B; **Table S1**)
Genes (98): BFAR PUSL1 COMMD6 LGALS3BP PRKDC DIABLO PSMD13 UBE2S PPP2R5C EIF3I NCAPD2 QTGAL FAU FGD4 ALDOA MEMO1 COA1 MAT2B USP10 MBNL1 HAX1 TRAPPC4 AIF1 AMD1 SLC66A2 UBAC2 GMPR2 PRPF8 LZIC AFF2 AP2B1 CASP8 HNRNPL TBC1D1 TASOR CHIT1 DGLUCY CYRIB IL10RA NDUFAF6 SIRT5 CABIN1 SERF2 RIC8A NLRC4 EEF1D CARS2 ESYT2 CCDC66 FBXL5 EIF4A1 RERE PILRB UNC45A TRMT112 NSMAF DSE GGA1 BAG6 UFD1 PLB1 SNU13 CCDC126 EPC1 NELFE TMEM258 SDHC LNPK PSMD2 CCND3 CDADC1 CCNH GTF2I TTC13 SSH2 UXS1 UBAP2 LTBP1 UQCRB CFL1 CCDC18 ERLIN2 TUBA1C CLDND1 HELQ STIM2 RPL28 OSBPL1A XPO1 TPT1 FRMD4B DDX21 PFDN5 MACF1 ANAPC1 PSMA1 RPS9 SLC2A9

Column: NIHMS81039-supplement-Table_S1.xlsx-DE-txt_with_new_TSS_and_CDS-Ensembl_gene_id; NIHMS81039-supplement-Table_S1.xlsx-DE-txt_with_new_TSS_and_CDS-HGNC_symbol
Caption: analysis between subsequent stages and between the initial and the final stage (Figure 1B; **Table S1**)
Genes (10): AIF1 LTBP1 RIC8A ALDOA CCND3 DDX21 PPP2R5C MAT2B EPC1 SERF2
